Paper: PMC11551145
Gene lists read by software from the paper's tables and supplementary files (Rummagene). Names were converted to human gene symbols, whatever the organism studied; row order is not kept.

Column: 42003_2024_7179_MOESM1_ESM.pdf-6-Gene_symbol
Genes (7): XPC, GAPDH, NEIL2, LIG3, CDKN1A, TP53, TOP3A
